Paper: PMC7552929
Gene lists read by software from the paper's tables and supplementary files (Rummagene). Names were converted to human gene symbols, whatever the organism studied; row order is not kept.

Column: MCS005462Ben.nxml--Gene
Caption: had mixed pathological findings. Diagnostic variants were identified in two patients (2/50, 4%) (see **Table 1**)  Variants considered for pathogenicity (n = 50 total patients)EHHADHFN1COL4A1COL4A3CFHCOL4A4SLC9A3R1APOA1CFHR5DSTYKWT1ZNF423ACTN4UMODFREM1SOX17CFHR1PKD1SLC7A9
Genes (19): CFHR5, CFHR1, COL4A3, WT1, COL4A1, SLC7A9, CFH, ACTN4, DSTYK, ZNF423, NHERF1, UMOD, PKD1, APOA1, SOX17, COL4A4, FREM1, FN1, EHHADH
